Paper: PMC8834324
Gene lists read by software from the paper's tables and supplementary files (Rummagene). Names were converted to human gene symbols, whatever the organism studied; row order is not kept.

Column: cells-11-00410.nxml--Gene
Caption: expressed to different extents depending on the patient and disease stage in MM (see **Table 3**)  Frequently expressed cancer-testis antigens in MM patient cohortsnewly diagnosed (n = 320)BAGE1CTAGE5CTNNA2FAMI133AGAGE (family)GAGE8GAGEAJARID1BLAGE-1MAGE A3/6MAGE A9MAGE B1MAGEA1MAGEA12MAGEA2MAGEA4MAGEB2MAGEB4MAGEC1/CT7MAGEC2NY-ESO-1PAGE2PBKPRAMESPA17SPAG9SPANXCSSX1SSX2SSX3SSX5TEX14TSPY1ZNF165
Genes (26): BAGE, CTAG2, CTNNA2, GAGE8, KDM5B, MAGEA1, MAGEA12, MAGEA2, MAGEA4, MAGEB2, MAGEB4, MAGEC2, MIA2, PAGE2, PBK, PRAME, SPA17, SPAG9, SPANXC, SSX1, SSX2, SSX3, SSX5, TEX14, TSPY1, ZNF165
